Gene lists read by software from the paper's tables and supplementary files (Rummagene). Names were converted to human gene symbols, whatever the organism studied; row order is not kept.

Genes (43): TPM4 VCP LDHA DSP EHD4 FABP5 PGK1 KRT16 TKT CAND1 EIF3L ANXA1 PSMD3 HSPD1 UQCRC1 MPO KRT75 KRT5 ALDOA PRKDC EEF1G SUB1 PKM GART EPRS1 ACO2 KRT14 RPL15 EIF4G1 COL6A3 LMNA HSPA8 EEF2 IARS1 DHX9 RNPS1 CCT8 SHMT2 RPL18A HSPB1 EIF3A PDCD6 ANXA4
Column: 41540_2024_Article_385.nxml-Table_1-Gene_name_s

Genes (27): HDLBP LCP1 PAICS GART RPL15 ATP6V1B2 ANXA7 STAT1 RPL18A PGM1 KRT16 HNRNPM PRKDC DSP HK1 LMNA LDHA CAND1 PDCD6 KRT14 HSPA8 SHMT2 RPL5 PGK1 COL6A3 KRT5 UQCRC1
Column: 41540_2024_385_MOESM1_ESM.pdf-17-Gene_name_s

Genes (13): CCT7 BZW1 EIF4G1 IPO5 ANXA6 TGM1 COPA LGALS7 EIF3L PLEC GSDMA GAPDH EEF2
Column: 41540_2024_385_MOESM1_ESM.pdf-18-Gene_name_s

Paper: PMC11130291
